Paper: PMC5441062
Source: Rummagene, which extracts columns of genes from supplementary tables. Genes are given as human symbols even where the study used another organism, and not in the table's order.

Column: 13229_2017_137_MOESM4_ESM.xls-VEGAS2_Gene-based_P_0_05-Gene
Caption: iPSYCH ASD GWAS for all 180 LD-independent markers that were associated at P < 10−**4**  Targetted Association Replication of Discovery Markers (ASD Meta-analysis (World-wide Ancestries): P <1e-4) in independent ASD cohorts. (XLS 5 MB)
Genes (1246): TFAP2D, KRTAP10-12, EMILIN3, TEX101, MAP2K7, IGF2BP3, MSRB3, RWDD2A, MYO3A, SLC9D1, METTL23, RMC1, HSD17B10, GATA4, ZFP1, SEMA3F, LSM1, TMEM200B, CDH22, FBXL14, EYA1, ERN2, OST4, ANK1, ARHGAP22, GREM1, FASTKD1, CANX, EPHA10, HTRA1, DCSTAMP, TINF2, CC2D2B, PUS7, CHMP4C, KRTAP4-11, NFATC4, C1QL3, PALB2, PRUNE2, IRX3, UFD1, OR8A1, TMEM230, LRCH2, MMACHC, CNGA3, GIGYF2, MICALL2, CAVIN4, KRTAP9-8, PAN2, IFIT1, MIGA1, AZI2, SMC1A, KRT31, PAQR8, SRF, ASPNAT, PGM3, DPP4, GCLC, AP3S2, LRRC59, TYW2, EIF3J, GSX2, CPM, TNFSF9, PLAAT4, PKIG, IER5, CYP2C18, MAML3, KRTAP20-3, CSPG5, SOSTDC1, MORC1, TAL1, NXPE1, TPH1, LYPLA1, NPFF, CLDN10, FAM107B, NPIPB6, EIPR1, CYB5R3, MRPL21, APOL4, YAE1, BHLHA9, DCUN1D2, SLC35A2, OR7C1, MANEAL, PSTPIP2, SEMA3D, UEVLD, MDH1, FBXO17, IFIT3, SLC25A19, SEMA4D, ABCB5, PGLYRP1, LRRC8B, EVI2A, CD276, MAN1A2, ARHGAP1, GYG2, F2, TFDP1, CCDC77, ZNF700, EYA3, CCER1, GEMIN6, HEXA, DDHD2, SMR3B, HDAC4, GLB1, MEGF10, GHRL, PDE7A, MTNAP1, PSMG1, DUSP9, CCDC61, GATA1, RNF121, SUB1, SRP9, CMC1, ACTL6B, PROK2, BAG2, ZNF24, KRTAP21-1, GRIFIN, GGA3, LRRC37A, HYAL1, RBM18, PITPNM3, RHOB, TCHHL1, KRTAP4-3, ZNF292, ARHGEF33, CXCL2, KRTAP4-5, CSH1, KIFAP3, MCEMP1, TIMM17B, BCDIN3D, ARHGEF26, EEF1B2, SRP54, NKTR, RAB25, AOC3, GINS2, ARHGEF6, ARL17B, EVI2B, XPR1, ALPK3, HDAC6, SEMA4B, B4GALT7, SLC22A16, GDPGP1, SNX17, SPATA2, MR1, BGN, CLDN23, TRMT2A, GCNT1, SLC9A8, CHMP4A, KCNH5, PCCA, RALA, TLE3, RAB31, LATS1, RUVBL2, YEATS2, FBXW7, CGNL1, CPT1A, IRF9, URAD, RTP3, CTXN1, SOHLH2, NICOL1, CSHL1, CUL9, PPP4R1, TGFBR3L, SLC6A13, MYO10, LTB4R, PANK1, SNAP29, GOLGA8J, BBS4, TUSC2, C1QTNF7, CRYGN, MORN5, SRGAP2, CLCA2, CPNE8, SLC18A1, IRF2BPL, PAX4, PAX6, RIPK3, ZNF318, CCND1, SON, RFPL4AL1, DPY19L1, SLC4A10, ASTN2, VCF1, KRTAP4-7, AMBRA1, PARP6, OLFML2B, FTL, CHRM4, INTS6L, DLK2, SBK1, LGI4, TRAPPC5, HRC, SLC38A3, TDO2, MYH2, RFT1, GARIN1B, RASSF1, SAMD11, SRGAP2C, ALG10B, LTB4R2, ATXN1, BNIP3, STAT2, LAMTOR2, PPRC1, NUP43, AADAT, TPMT, RCAN2, FBN2, ADAMTS2, TMEM35B, TRPM4, PSEN1, HAUS7, KCNMA1, ZNF639, VEGFA, NOP9, MRPS21, INTS1, OMG, RBMXL3, EIF3E, TRPC6, GRPEL1, CDC45, IFRD2, NSD3, DKK2, ZNF397, MYCBPAP, HAND1, TRAPPC12, OBSCN, FSHB, LRRC1, GFRA1, KRTAP21-2, ADAM2, MNT, ARIH1, KERA, IL18BP, LILRA1, KRTAP4-4, NOC2L, NPRL2, TPT1, XAB2, BNC2, PRDX1, CIART, GABRG1, MAP4K1, PTPRF, NEBL, NUS1, NFKB2, ATG13, FAM167A, ME1, CCNE1, SRSF4, MAP4, INMT, HID1, CDH5, NKX1-1, IRF2BP2, UCHL1, MAD1L1, OR6X1, CACNA2D2, ZNF431, ECT2, NOVA1, EFHD1, CCDC12, ZNF513, MRPL40, TNFSF10, SIPA1, PTPN11, GNB2, CRABP2, THEMIS2, SLC45A4, AGBL5, SC5D, UPK1B, GYS1, CPED1, RNF31, CCR8, NLRP11, KLHL40, GMPR2, ERAS, OR2T33, A1CF, PCMTD1, KRT4, ADRA2B, KIAA1614, DKK1, NRF1, RPRD2, PSMA8, TMTC3, FBXO27, PRKCA, FBXW11, ZMIZ1, ASB4, ELOVL7, KRT38, LUZP4, REG3A, IL20, HYAL3, OR51S1, FAM89B, VPS25, VIPR1, TRA2A, BAG4, KRT222, LFNG, REN, CHIC2, NTN4, ABHD1, ANKRD18B, CPEB1, PARL, ANGPTL7, TFAP2B, CMPK1, SENP8, GPAT2, CCR7, TECR, RNGTT, KLHL26, GRAMD2A, KRT33B, TTC14, ACSF2, UBQLN4, CDC25A, PCSK1N, KHK, OR2T4, PHTF1, EMILIN1, IGSF11, TRARG1, FOXE3, SALL1, SCG5, CDK5R2, NEDD8-MDP1, ERCC3, MLLT10, CRTAP, ASNS, SPATS1, S100A11, CT83, KCNAB1, PHACTR2, DHX57, A2M, ZNF141, LTV1, GLRX2, TMPPE, FSCN3, ACSM2B, JMJD1C, OR2M7, KDM1B, CCNY, DHX30, TXNDC2, IFIT1B, GATA3, ANKRD52, EIF3D, UVSSA, GRB2, OR51F2, FOXP2, ELP4, SCYL3, TMEM115, TM9SF1, MYO1B, SERGEF, SYNE2, NDUFB7, STXBP2, CRIP3, KRTAP12-1, DYNLT5, KDM5A, MDFIC, EGR1, TCTN3, SEMA6D, KATNA1, CDX2, PSD, TMEM106B, OPRPN, NDUFS1, FAM193B, CCT2, ADGB, B3GALT2, GLDC, DCLK1, COPG1, COA3, FGF19, KCNK16, APBB1IP, LDB1, ANO4, SAP30L, TATDN2, OR5B3, OTUD5, LTO1, CCNQ, SIRT1, MMAA, NCEH1, TMEM65, KRTAP20-4, SMPDL3B, EBF2, CACNG1, RANBP1, ARTN, ACSF3, ATP4B, PPM1G, ARPP21, RIMKLB, LYPD3, CDR2, ZG16, PCBP2, MIF4GD, SHOX2, ITGB1BP2, CLIC5, MYH1, ZNF433, KDM4A, CNTF, NASP, HTR1F, PLEKHN1, MDM2, GBX2, UGP2, METTL2A, XKR8, FZD8, PWP1, MFAP3L, LRRC75A, TADA2B, RBM5, CRPPA, EXOG, CARF, MDP1, ZNF582, TGFBR1, ACVR2B, CS, COLGALT2, WNK4, C10orf95, ELP6, SKIDA1, LRRTM1, TARBP2, GTSE1, GARIN1A, OR51T1, TMEM154, PAX5, WWC1, MAP3K12, SLC9A9, SLC25A30, TESK2, RASGRF2, THEM4, CIDEB, RORC, FBXL15, LSMEM2, RNF41, XYLB, RANBP17, SLC28A1, ZBTB7C, MCHR2, HSDL2, HTR7, TBR1, RPE65, FOXO3B, NKX6-2, MRGPRD, SND1, NHLH2, PKD1, TREX2, RRM2, GALNT10, IRAK2, UBE2H, MECR, CCDC38, ANKRD30BL, GBF1, ESRRG, NUP85, THEM5, KRTAP9-9, RETN, FOXD2, ODF1, SNAP47, PTPRC, SEC62, ZC2HC1B, CD79B, PDX1, ZNF774, C1orf54, PRPF3, PTBP3, ZNF333, NMNAT2, TEX55, NISCH, ARC, AACS, TET2, KCNC1, FBXW10, ZNF69, XKR6, PTPRO, POMGNT1, C7orf33, RNF114, GLYAT, FEV, UHRF1, SEC23A, OR5B12, TMED9, RSAD1, GK5, INSYN1, ATP2B3, FAM20A, FYRD1, KCNJ13, PINX1, MGAT4A, ZNF732, KRTAP9-3, ADAM18, EXOSC10, EN1, NONO, MIEF1, TSR1, MRRF, NOVA2, KRTAP4-6, GOLGA6L1, CYB561D2, APOF, LCP1, PLK1, C4orf51, TSG101, FCAMR, NOX5, ANXA2, TIMM44, LDLR, RBM25, GIGYF1, KRTAP17-1, HMCES, CGREF1, APOL3, SNAPC2, LRRC4, IER3IP1, PCMT1, KMT2E, MSI2, PPP1R3B, ARPIN-AP3S2, ROBO2, ABCC5, HYAL2, ETF1, DIPK2A, MAL, CNPY2, TYW1B, PCP2, SRGAP2B, SERTM1, TFE3, C16orf54, ZCWPW2, RASGEF1C, MAGI3, TNKS, HIGD2B, FSIP2, CCDC172, MEF2D, NOLC1, MRNIP, CTSO, ZSCAN30, RALBP1, SEMA3B, RBP3, MARCHF10, CCNJ, EPB41, ATF4, CLMB, LETM2, ERI1, STAR, GNAT1, FGFR1, C8orf74, ZNF710, ZNF202, ACTR1A, HECTD2, KLHL41, ALG1, SQSTM1, A2ML1, MAP3K11, OR5B2, NCALD, GABRA6, GART, ISM1, USP7, REC8, SGIP1, KIAA1586, KCND1, LILRB1, HAUS1, ANXA8, KCNK17, ASXL3, CPB2, TIMP4, IBTK, MACROD2, CKMT2, SLC35G5, TLCD2, IL23A, RIOK3, CLU, A4GALT, DGKZ, TMEM132B, ASAH2B, ARHGEF7, NHLRC1, KIF20B, PHC3, RABGGTA, BASP1, KRT32, SKOR2, TVP23B, ATP2B2, TMEM214, ADCY4, IDH2, AOC2, RALGAPB, TRIM32, SAAL1, ZNF430, MMAB, TACO1, ZMAT2, PGBD5, CUEDC2, KRT36, PIK3R1, CLEC17A, NABP2, KRT34, KRTAP4-8, NT5DC2, SEC22C, MAP3K2, ADAM7, FOXO6, APH1A, OR14C36, CABS1, KRT37, LMNA, PIM2, FXYD7, PIWIL1, CRYZL1, TCHH, KRT8, KRTAP9-6, CDH17, C5orf15, KRTAP9-7, NEK7, RALGAPA2, WDFY3, EIF2B4, TTBK1, WDR12, PKP4, FRS2, EPAS1, GJD4, MTOR, PIGR, XAGE3, PCNX3, RCOR3, CLDN5, ASH2L, GSTA4, KRTAP9-4, LBP, CHST12, DNAJC12, CREG1, KRTAP4-12, HERC4, NR2E3, COQ10A, KRT78, ILDR1, RHEB, PBRM1, STX6, ISG20, ERC2, NHS, C1QTNF9B, CLCA1, AGPS, INPP5A, SLC15A2, RAB23, NPL, CDCA8, OR8B12, PIMREG, LIN7B, RXFP3, MTR, CRHR2, RAPGEF4, SLC35D4, PRSS55, CFAP184, FIRRM, RO60, BAZ1A, NRG1, CCDC6, MGAT4B, PKM, CAMSAP3, TCF12, SNRNP70, RIBC1, BEX3, CARHSP1, CFAP20DC, LRP11, RAMP2, KLRG1, PARD3B, TMTC1, STH, RSRC1, LRRC8E, BLK, FOXRED2, MVK, IGHMBP2, SOX7, SPPL2C, IFIT5, ZBTB16, PRPS1L1, TRPV2, XG, KIF9, GSTA3, ZDHHC8, CHAD, CROCC, RAET1E, RP1L1, ETS2, PTPRB, SPANXN5, SUSD1, GRAP2, METTL18, PSD2, IGFL4, ICA1L, SNX16, ZNF763, TTC38, ZNF396, DCTN5, ADPGK, ZNF488, USP33, PREB, WDPCP, PRR30, ZNF716, LNPEP, RPA2, FJX1, MEX3A, MFHAS1, MRC2, ST18, ENPP5, SGCA, FHL1, KRTAP20-2, RAPGEF2, MSRA, IQGAP1, NLRP4, PDLIM1, KRT33A, S100A10, SLC25A38, MMD2, PRSS48, IL13RA2, STIL, KCNMB3, DMAC1, UQCC5, KIR2DL1, LILRB4, EXT1, MTMR9, SMR3A, SMARCC1, VAPA, RYK, SSPN, FXYD1, BBS5, DDX18, H3-5, ZBTB47, CRKL, IL1R2, DONSON, BCAN, LTC4S, SPC24, RNF13, MRGPRF, PARM1, ZFR, LTBP3, MORN2, OR5B21, KIZ, PPFIA3, MAP6D1, SLC22A7, SOX2, NUDT10, CEP120, TBC1D12, NBEAL2, FIBIN, MAP7D3, PLEKHM3, KANK2, GDA, RARS1, USP9X, PARP11, AKR1A1, XAGE5, KRTAP4-9, KCNK7, HARBI1, CDS2, ANKRD1, ZNF451, WDFY4, CNTD1, GNAI2, GBP6, ISG20L2, PFN2, HIRA, ACTN2, SERINC3, MFAP2, RFPL4A, KAT6A, ELAVL2, TTPAL, CSH2, MDK, GH2, ATP5MGL, ENPP4, SEC13, ANKS1B, TSSK4, ZNRD2, PRSS1, KLHL29, RAB11FIP4, KLHL17, NPC1, DHRS1, C5orf63, CEP290, BRD4, C2CD4D, HDHD2, EPYC, ADAMDEC1, PRSS2, ZNRF1, B4GALT4, UMODL1, SBF2, CRYGD, KRTAP29-1, RPS19BP1, ARMS2, PNPLA6, TAC1, ELOVL3, CDH2, RSBN1, LDHD, WDR86, TAMM41, SS18L2, DOP1A, FNDC1, SLC39A5, PAPPA, PPP2R2D, OR2T6, IPO4, MAGED1, EXOC6B, NTMT2, TLE1, VWA3B, ZC3H13, JMJD4, PTPRU, KRTAP4-2, RPS17, TGM1, KRTAP9-2, LPXN, IQGAP3, GINM1, TGM3, AKAP8, CLRN3, OPRD1, KRTAP21-3, CRTC1, NIBAN1, PITX3, TAF1, TLR4, LRRTM4, SLC6A14, OR2T1, SUSD5, MRGPRX3, HARS2, TAOK3, KRTAP16-1, GOLGA6B, CRACDL, LIMS3, ADTRP, ST3GAL3, CC2D2A, HELLS, CMKLR2, PHLDB3, ADAM12, ZDBF2, ASIC5, SNRPF, AIM2, ACSM6, CCDC141, HHATL, LRRC2, PCNA, FXYD5, NIPA1, RPTN, ENTPD1, KIF22, SLC5A11, ZNF541, ADA, F11, ANKRD33, ELAVL1, CTDSPL2, EPHX1, CCDC163, NES, THUMPD3, TCF23, ZNF408, SORCS3, GOLGA6L22, C19orf73, ZNF714, KCTD15, NRG2, GTF2IRD1, SGO1, SCN4A, TBX18, COG1, CYP2C19, PET100, ZFP91, DHX36, EHBP1L1, LRATD1, TCEAL9, UCHL5, CCDC54, DBH, ZNF827, CCDC93, BECN1, CCNYL1, BAX, C22orf39, CPSF4L, GRID2, GALNT14, OR5B17, PSME3, ACVRL1, INHBA, GRIPAP1, BRWD1, H1-10, EVA1C, IL24, HIVEP3, POM121, NEDD8, VDAC1, OR2T12, RASSF5, SLC12A7, MRPS7, ZMYND10, MAML1, KRT80, TEKT3, GGTLC1, KRTAP20-1, PTK7, SMARCE1, SCARA3, SRSF2, POP7, DNPH1, ZFP92, PANX3, GRHL2, DGCR8, TAS2R38, BFSP2, GPR160, APOL2, KRT35, FOXP1, RPP30, CLN8, ATP6V1G3, IKBKE, EPC2, LURAP1, NBEAL1, DPYS, HDX, NDUFA8, MAN2A1, NF1, NDN, NUCB1, ABCC10, SUDS3, CLCA4, CCDC13, SRPK2, SETD2, TSPAN1, TMEM202, SDC2, CD40, GPR149, EXOC4, DHDH, SPTLC2, PQBP1, SRSF5, CDC73, ATP6V1B2, IFI16, AMN1, EFCAB12, SFMBT1, LHX6, ATP5F1A, TBX20, SSTR2, UBE3B, GH1, NR2F2, CIB1, TRAF5, EMC2, ZNF518B, MYO9A, EMP2, SETD5, ANKRD30B, HELZ, TANGO2, MYH4, BOC
